Source: Rummagene, which extracts columns of genes from supplementary tables. Genes are given as human symbols even where the study used another organism, and not in the table's order.

Genes (884): KPNA5 BCAS2 ZNF346 LMNB2 CSNK1D ANLN LPL CSNK2A1 AP3B1 TJP2 HMGN2 CSNK1A1L PAK2 MYEF2 VRK2 DPM1 CBX5 SLTM KIF4B PLEKHA2 DOCK6 PTPN11 EPB41L2 RBM15 NUMBL EIF4G1 TMPO RIOX2 FNDC3B RSRC2 MYBBP1A ACSL4 CHMP5 SMCHD1 SBNO1 PLRG1 MTPAP GTF2F1 EZR POLDIP3 CEPT1 ORC3 FSAF1 REEP4 TEC CAAP1 YARS1 FARSB ATP5F1C EDF1 NFS1 UGT1A7 MLLT1 PLK1 SEC62 VPS13A PHC2 NAV1 CTNND1 AP3B2 AP3M2 VPS28 SYNGAP1 DCAF13 HIC2 DARS1 MPHOSPH8 LRRC47 PHF2 RAI14 BUD23 VPS13C EIF1AX PCLAF RASAL2 PRPF38A TDRD3 EIF2S3B CWC25 THRAP3 RBBP6 PRPF3 HEXIM1 CTSK NELFA PPIG ATP5PO CKAP5 DIP2B KIF4A UGT1A8 RNPS1 REEP1 DNAJA1 MCM3 ALKBH5 ILF2 AP2A2 NMT1 HDGFL1 CHMP4B H1-1 UQCC1 MTIF2 GATAD2A UTP14C ADAR RRBP1 TCERG1 MKI67 SSR3 GPKOW DDX41 AATF MAP4K4 PDK2 HDGFL2 CPSF6 ACTR2 CDK9 PARN RIGI FAM76B DNAJA4 SNW1 MAP4 HMGB1 SNRNP200 GCN1 ERCC3 STEEP1 ARPC4 TBL2 NOP16 VPS33B GNB2 C12orf43 PTPN6 DIP2A ANXA2 SAP30BP BRI3BP ELOB PLEKHO1 MYL3 MCM5 DOCK10 NCF1 EML4 PSTPIP2 CEP55 CKAP2L FMNL1 MARK3 JAK1 ASCC3 DRG1 GTF2F2 H1-5 HELLS RADX TXLNA HSPA14 ELMO3 APEX1 GLG1 TNIP3 WASF2 EIF3D DAXX SDF2 FEN1 SRGAP2 NOP56 RIF1 SAMHD1 CCNT1 PNO1 LUC7L3 BLOC1S2 PPP1CC MRPL14 DNAJC9 ZC3H11A IQGAP1 SRRM2 LUZP1 LSM14B SRSF9 PPP1R12C SLK PAK1IP1 AP3S1 CALM2 EIF2S1 MAPKAPK2 RBBP4 DNAJA2 ERC2 KIFC1 PLCB4 PCF11 WBP11 BAZ1B PPP1R10 DICER1 SARNP GTPBP1 PPFIBP1 ELMO2 UPF2 ADD2 H2AZ1 PRKRA HMGB2 STAU1 NUP153 SRGAP2B MITD1 ERP44 GAS7 NOP53 PFKM BMI1 ENY2 MYL1 SRP9 EIF4A3 BUB3 AP3M1 PKN2 DENR EPS8L2 TRIR TXLNG SBNO2 LRRFIP1 KIF2B GTF2E1 TAOK1 WDR3 TMEM214 CHD5 WAS DNAJB11 VAV3 NMT2 CWC27 RPL22L1 PACSIN2 ZNF609 ABCF1 GNB1 MTPN HBS1L FARSA MICU1 PKN1 CEP170 PHF8 SMC2 ACP6 FER RDX CTSL BYSL DHX37 PDIA5 TRMT112 DR1 DPP3 CHAF1A ACP5 KPNA1 BTF3 S100A10 KPNA6 CORO1C PRPF4 NACA2 H1-2 GRK5 FMNL2 FAR1 CYFIP2 PPP1CA TXNDC12 NUSAP1 PRPF38B CCAR1 RACGAP1 IWS1 THOC2 TREX1 PYHIN1 PIP5K1A POLD3 TRIP12 DIDO1 FYTTD1 RFTN1 NDUFA8 CPNE2 STK10 IFI16 EIF5 REEP2 RPL36A-HNRNPH2 RPP38 KIF2A VPS37B CDC5L RFC1 PPIB ERC1 FCER1G PTK2 PRP4K NOL9 CD68 GTF2H2C_2 ATP5IF1 RAB11FIP5 H2AZ2 SCAF8 HMGA1 SMARCA1 HMMR PARP14 PIP4K2A BTK HDGF SAFB2 ARRB2 DDOST ASCC1 S100A4 DYNLRB2 FYB1 SMC4 TMCO1 OAS3 ELOA MTIF3 PDS5A HMGN1 FKBP11 WDR5B RAD21 YWHAB BRK1 DEK EIF5B GTF2H1 PPP1R12A TAOK2 PAF1 FMNL3 GPRASP3 CACYBP ZGPAT ABCF2 CHTOP RBM26 G3BP1 AP1B1 CDC20 PPP2CB UTP3 SRPRB INCENP H1-4 THYN1 NOLC1 RIT2 ADD1 EEF1G RFC4 ARHGEF1 IQGAP2 ARHGAP10 VPS39 ATRX REEP3 UBTF NOL7 RASA3 PKN3 RBM15B RICTOR NSUN2 NUDT16L1 DOCK11 PLEKHA1 PPIH KARS1 GPALPP1 MSN KPNA2 LIG1 AFF2 PPIL4 PRPF19 KNOP1 SERBP1 PHF6 TBC1D10B INIP PRPF31 LGMN PTMA ARGLU1 EPRS1 TRIP10 RRP12 HNRNPM NUDT21 BRD4 DNAJC3 TCEA2 SGPL1 SPI1 INTS3 GNB4 RASA4B RBM42 NUMA1 TCEA1 CDC42BPB PNPT1 NOP14 SMU1 SUB1 UGT1A10 SP110 NAA16 SMC3 SMARCA5 SMC6 ARPC4-TTLL3 PYCR1 PHLDB1 PIP4K2B JUNB ZC3H15 SCAF4 KDM7A FAM76A RFC5 SMC1B EIF4B SPECC1 ZMAT2 PES1 DYNLRB1 TUT4 KPNA4 ARHGEF2 PTPN22 SRSF2 NCKAP1L FAM32A MYL6B MTSS2 BCLAF1 GIT2 RPL38 OTUD4 PRKCH ILF3 HDAC1 EEF1B2 RAC3 TARBP2 DDX6 AFF4 DOCK8 PTPN18 CBX3 CTSV PLCB1 LYAR TIMM13 CC2D1B DHX8 DOCK2 LETM1 ALYREF SLX9 IQGAP3 TOP1MT CST7 PPFIBP2 CALML3 SNX8 SKIC8 ZNF385A BRD2 SMC1A FIP1L1 FNBP1 CORO2B CHD4 NONO DNMT1 KIF2C BMX COMMD3-BMI1 SRRM1 OPHN1 VAPA FCHO2 ILK CTSA ELMO1 MARK4 TMA16 SRSF1 OSBPL5 RAB11FIP1 PRPF40A SMNDC1 MRPL46 PRKCE STAU2 MAP4K1 DAB2IP SNIP1 UGT1A9 FAR2 AKAP13 FRG1 MPHOSPH10 EIF2AK2 SPATS2 H1-0 ADD3 MTSS1 LENG1 RBBP7 AHCTF1 FMC1-LUC7L2 RASA2 NKTR STRAP KIF23 DIS3 ELOVL7 ESF1 GTF2H2 GTF2E2 SH3PXD2B MRE11 DIP2C POLR1E RPS19BP1 CARD9 TOP1 UTP25 R3HDM2 DNAJC2 SEC61B ERH PAK3 KLHDC4 FXR1 PIP5K1B RRP1 RBM3 EEFSEC PPP1CB MARK2 EIF4G3 RFC3 NOC4L MARK1 PLCB3 MYO9A TRMT2A EXOSC1 ANKLE2 N4BP2 PDK4 PPP2CA ACAD11 BCKDK WASL PSIP1 SUPV3L1 GMIP NOP58 HSD17B12 ZMAT3 C11orf98 MACIR GRK4 AFF1 SETD6 CAPZB SART1 RIT1 SRGAP1 GRK6 TXLNB LRRC59 VAV2 MYL6 FES VAPB EIF2B4 PAK1 ARHGAP45 PARP15 MFAP1 CYFIP1 SRGAP2C ARRB1 NUMB DDX47 UTP14A IK POLD1 AP2B1 MAP4K2 RPL36A ELOVL5 GPATCH4 MAP1S CHAF1B LMNA SRRT DDX42 ARMCX5-GPRASP2 BRDT CDK11B ELOA2 EXOSC5 CSNK1A1 RPL36AL TARS1 SPTY2D1 STRBP TCOF1 MRPL40 KIF22 SFPQ BOP1 BTF3L4 MAP4K3 HDAC2 CORO1B DTD1 AFDN CSNK2A2 AHNAK YBX1 ARHGEF10 PRPF6 CSE1L PQBP1 RCC2 SLAIN2 GIT1 LSM14A NUDT16 PFKL BRD3 RAC2 PIH1D1 SMC5 ELOVL2 PCID2 DNTTIP2 MOGS GNB3 MNDA PHF3 PIP5K1C UBXN4 ABI1 TCEA3 POLR1G C19orf53 METAP1 DDX23 ZNF638 PDAP1 MORF4L2 RPL24 RBPJL UQCC2 SNRNP27 RBM25 EIF1AY AQR USP39 RCC1 BOD1L1 TIMM8B RPN1 MVB12A CAPZA2 RBM43 NAA15 BOD1 TIMM8A LUC7L MTMR1 NPM1 MAPKAPK3 PDK3 DGKI XAB2 NELFE SRP14 ZNF593 POLE3 SND1 R3HDM1 CORO1A ASPH CDC73 EIF2S3 DHX58 ELOC PXK RUVBL1 FNBP4 ELOVL4 CHD6 PLK2 RRP1B PPP1R12B PLK3 ARPP21 CDC42 TECR NSRP1 SKAP2 YWHAZ CCDC137 SAFB SEC63 KPNA3 ARHGEF7 ARHGEF10L ACSL3 EIF4H AP3S2 RASA4 CCNT2 CTR9 PDK1 PTK2B EIF2S2 HPSE GTF2B TPX2 BAIAP2 MYO9B DNAJC1 MAK16 PBXIP1 CPSF7 NFATC2IP DOCK9 SRP68 PYCR3 PRPF18 PSTPIP1 TAOK3 PARP1 TNIK GRK7 DHX38 DHX16 HMGN4 UPF3B RBPJ CGGBP1 ZNF830 PTPN12 CAPZA1 GATAD2B INPP5D EIF2A FMR1 PREB GUF1 MAP7D1 AIMP1 WIPF1 AIM2 SRPRA RPL22 SREK1 EEF1D PACSIN1 EPS8 CPT1B GTF2H2C ARHGAP26 EXOSC2 CDK11A VRK1 GPATCH8 AP3D1 ARHGEF6 TBC1D10A ZNF106 ARHGAP42 CPT1A MTG1 PEAK1 PRPF40B WDR5 UIMC1 VAV1 CHD8 LBR GTF2H5 LRWD1 RFC2 SSR1 NOB1 LDLRAP1 YWHAG NUFIP2 PSPC1 NACA RBM27 CLASRP SCAF11 LMNB1 RAC1 DDX46 MTDH CC2D1A SRSF8 CHMP4A TJP1 OSBPL8 CORO6 YWHAE LUC7L2 POLR1C ABI2 ANGEL2 DOCK7 HDAC3 NOL10 FXR2 ZNF207 TRMT10C CALM1 NCKAP1 ELOVL1 FTSJ3 PFKP ORC2 YBX3 NUP85 CMAS AIFM1 DGKZ MARCKSL1 POLR1H VPS37C FHOD1 ITK MINK1 CALM3 HARS1 CWC15 SDF2L1 NARS1 ZC3H13 SRGAP3 CHD3 NFYA CHAMP1 HMGB3 PDS5B AP2A1
Column: 41467_2021_27192_MOESM11_ESM.xlsx-pIC-Human_Symbol
Caption: also identified in mouse and 44% in flies, respectively (Fig. 2a and Supplementary Data **8**)  Supplementary Data 8

Genes (449): MKRN2 CUL3 ZNF93 RUVBL2 RBBP4 DHX9 DNAJA1 KRT18 PRPF19 SCAF8 LSM6 RUVBL1 USF1 ERF RFC2 SMNDC1 NUCLEOLIN PBX3 GBE1 ABCF1 RBM39 EIF3B SMARCAL1 PARN BANF1 EXOSC10 HSD17B12 ILF2 DDX60 CSDE1 RECQL4 RBM14 SCAF4 DDX42 KPNA3 ELOB PARP1 WDR5 HMGB2 TCERG1 SF3B2 NIFK MAP4K4 RPF2 PRPF40A POU2F1 SDF2L1 TARBP2 MSI2 DDX27 USP39 BATF3 DDX20 RPS9 CDC40 TAP1 ISG20L2 STK10 RPS4X PRKRA MEFV U2AF2 NKRF KIFC1 LSM3 CTSZ PKNOX1 G3BP2 TTF2 NFATC2IP FUS NFX1 R3HCC1 VRK1 ZC3H7B DDX46 TAOK3 EIF4G1 ALYREF HNRNPA0 MEF2D KPNA2 SMARCA5 SREBF2 FEN1 DNAJA3 MYEF2 POLR1A H3C15 DEK ARHGEF2 TDRD7 EEF1D SAFB DNMT1 BRIX1 CLP1 PDCD4 PABPC4 POLR3A ZC3HAV1 CPSF6 DDX41 PLCB3 LSM2 KIF14 EIF3F ADAR CTNND1 HMX3 YBX1 SYNCRIP MLXIP HNRNPAB HNRNPU ABCF3 DICER1 MKI67 DHX36 DDX60L RNASEL SMC3 CREB1 EIF4A1 ZBTB17 TMPO TAOK2 ANLN HNRNPA2B1 DDX54 SRSF9 EIF2AK2 TFE3 COL18A1 TAF15 HNRNPUL1 TYK2 SMU1 HMGN1 LIG4 DOCK2 HNRNPA3 EIF4B MECP2 RBM7 NOM1 HNRNPF MATR3 MUTYH MORC2 PES1 ILF3 DNAJA4 SNRPA MAN2B1 H1-5 STRAP TRPS1 MAX TRIM14 DDX5 DDX21 PABPC1 CEP170 HNRNPM PRPF8 ALX1 PBXIP1 ZBTB7A LSM4 CUX1 UBASH3B RBM27 H4C1 ARRB1 RBM33 RIOK2 SRSF1 HOXA10 BRD3 EIF3G PTPRK DHX58 DDB2 CMTR1 GPATCH4 MYH9 ERI3 CCAR1 NUMB RBMS1 LUZP1 NOP14 PRSS3 TAOK1 POLD1 H2AC21 RIGI IFIT5 VAV1 CDC20 UPF2 AGO2 TOP1 HOXB4 ZC3H15 PUF60 NONO HNRNPD RBM8A SRSF2 BARX1 DNAJC1 RRP9 KIF2C CDC42 KHDRBS1 EIF3A ATAD3A NCBP1 SNRNP200 YTHDC2 PSPC1 TBL2 SON NR2C2 CTSG ASCC2 ZCCHC8 AARS1 PRKDC CACTIN FOSL2 NTPCR CDK1 PARP12 CLU POLR2H RAI14 ATF1 ATP5F1B S100A6 CIRBP TRAM1 COPA BAIAP2 BMS1 TOP2A DMD ELAVL1 HDGF TAF4 TRIM28 RFC4 GRK6 SRSF11 ASCC1 NTHL1 VRK2 TBC1D10B LSM5 RBM3 ESYT2 U2AF1 N4BP2L2 JUND FXR1 ZBTB11 ZNF346 G3BP1 MOV10 SHPRH PXK TIAL1 AQR MYL6 DTX3L KHSRP DDX17 LARP1 IGF2BP2 DHX15 DIS3 DNAJA2 EIF4H SRSF7 TARDBP PAIP1 ARHGAP4 EIF2S2 UPF1 AP2A1 PREB SMN1 ARHGAP15 KIF22 RFC3 USF2 MTREX RFC1 CUL4A PPIE SSRP1 UBE4B LSM8 RECQL ACTB ERI1 TRMT2A PRPF4 QKI EEF1B2 EIF4G3 DNAJC9 EIF3H HMBOX1 STAU1 CC2D1A PLK1 RACK1 TCOF1 N4BP2 RBMS2 NXF1 CSNK2B EXOSC1 PWP1 DDX3Y DNAJC2 EZR TFEB ZC3H11A SKP1 KIF2A CLPB CDC5L ARHGEF1 BUB3 WDR12 BEND4 ZNF316 SSB SRRM1 RFC5 BAZ1A ZNF385A AZU1 DHX37 NR3C1 KPNA1 ZNF830 IGSF10 UBTF MYO1F PRPF3 PARP9 POLK NCBP2 LRRC47 ZNF24 CPNE2 DRG1 LSM1 SND1 EIF5 RASAL2 CDK13 C3 CHAF1B UHRF1 EEA1 EIF3I EIF3E EGFL7 EIF3M ASCC3 HNRNPL TFB1M SBK2 ZFP36L2 SEC63 BOP1 ELF1 RBM26 DSP IFIT1 TFB2M PSD4 STRBP CWC22 LARP4B PPIL4 SFPQ EWSR1 EIF2S1 PLRG1 VASP CPSF7 POLR1C PPP1R12A PARP2 SRBD1 NELFE EPS8L2 DAZAP1 SREK1 ENOX2 EPRS1 PBX2 MSN SYNE1 HDGFL2 RBM25 RBM15 GIGYF2 GEMIN5 EIF4A2 VILL LSM12 SRPRB JUNB SAMD9 EPB41L2 DGKZ GTF2B AKAP17A HSP90AA1 IQGAP1 EIF4A3 MLX DDX1 PCF11 TFAM UBAP2L ARHGAP45 PABPN1 TRA2B SCAF11 SRPRA ELOC MARK2 FUBP3 PHRF1 SPI1 NF2 DHX8 HNRNPR KPNA4 ZDBF2
Column: 41467_2021_27192_MOESM10_ESM.xlsx-Domain_annotations-gene_name
Caption: enrichment for protein domains with annotated NA binding capability (Supplementary Fig. 1eand Supplementary Data **7**)  Supplementary Data 7

Paper: PMC8636641 (part 3 of 3)
